Gene lists read by software from the paper's tables and supplementary files (Rummagene). Names were converted to human gene symbols, whatever the organism studied; row order is not kept.

Genes (19): MYOT RAB7A LITAF TARDBP VAPB SQSTM1 HSPB8 DNAJB2 ZFYVE26 VCP AR HSPB1 CHMP2B SOD1 ATXN2 FUS DNAJB6 UBQLN2 OPTN
Column: fnmol-09-00164.nxml--Gene
Caption: Table **1**  Diseases of the motor unit associated with mutations in components of the proteostasis networkARSOD1MYOTDNAJB2HSPB8HSPB1DNAJB6UBQLN2VCPSQSTM1OPTNZFYVE26RAB7ASIMPLECHMP2BVAPBHNRPA1/HNRPA2TARDBPFUSATX2

Paper: PMC5187379
